Source: Rummagene, which extracts columns of genes from supplementary tables. Genes are given as human symbols even where the study used another organism, and not in the table's order.

Genes (10): ACTB, CXCL8, GAPDH, HTT, IL10, IL12A, IL12B, IL1B, IL6, TNF
Column: 41598_2020_74042_MOESM1_ESM.docx-1-Target_gene
Caption: the cytokines were induced by stimulation with LPS and IFNγ, as expected (Supplementary Fig. **S1**)  Supplementary Information

Paper: PMC7560844
